Paper: PMC10104878 (part 84 of 99)
Source: Rummagene, which extracts columns of genes from supplementary tables. Genes are given as human symbols even where the study used another organism, and not in the table's order.

Column: 41419_2023_5788_MOESM3_ESM.txt--Unnamed_844
Caption: on five independent GBM expression datasets for all the human TFs [33] (Supplementary Table **S2**)  Supplementary Table S2
Genes (67): SLC12A6 KCNJ12 TES KRTAP2-1 KIF19 MRPS35 EVA1B KHDRBS2 TMEM151B CACNA1G ROGDI SLC28A3 RASAL1 OVOL1 ADAMTS20 SHANK1 STAG3 SPINT3 BMP8B TTC22 MUC4 IFNA21 N4BP1 MRPS33 IL27RA LGALS13 AMPD1 B9D2 TCEAL9 ZNF135 CD1A IRS2 SPRR1A OR10H2 FOXP3 CPLANE2 EHMT1 FOXL1 DES PAGE1 HRH2 CLTB DIPK2B TTI1 YLPM1 ALPK3 OR10C1 PCDHB6 DRP2 GRM4 TGM4 NR6A1 C1orf105 GREM2 SLC6A7 AMER3 MMP26 AVL9 SLC39A9 RETN MS4A1 FCN1 OXT DBF4B CHST4 SLC5A1 PDE4C

Column: 41419_2023_5788_MOESM3_ESM.txt--Unnamed_845
Caption: on five independent GBM expression datasets for all the human TFs [33] (Supplementary Table **S2**)  Supplementary Table S2
Genes (67): ZC3H7B PLPP7 TNFSF11 RAP2C TTR BEND7 SLC12A4 NEIL1 AFF1 CDC42BPA PATZ1 PADI1 WNT11 NPR3 CIITA GDF5 TRPM1 TONSL EXOG PDE6A LRRC3 GJA5 CACNB2 MAML1 SLC13A4 LARGE1 PRODH2 STX10 GPR101 PI4K2B FBN1 DNAAF1 HTR7 KLK4 KLK14 SLC7A10 HOXD12 UGT3A1 SPRN SLC5A2 TMCO1 P2RX1 RAB38 OR7A17 EPX MEX3D CST2 KLK10 ATN1 PTMS GUCA2A HDAC11 BMP8A TAS1R2 ATP12A KHDRBS2 CACFD1 THRSP ZBED2 EPOR WT1 MUC5AC THEM6 SH2D6 LAMTOR3 RRP15 MYL4

Column: 41419_2023_5788_MOESM3_ESM.txt--Unnamed_846
Caption: on five independent GBM expression datasets for all the human TFs [33] (Supplementary Table **S2**)  Supplementary Table S2
Genes (69): TRPM5 DSC1 PCSK6 PDGFB KIAA0753 BCL11A APOC4 LDB3 OPRM1 NKX3-1 STPG4 CEACAM6 CLCN4 PPARG H6PD TAF1 TNFRSF25 GSC2 CHRM5 HSPBP1 ATP5IF1 SLC1A7 LCN1 BCL2 TCEAL9 APOA4 DCAKD DGCR8 GJA8 SHARPIN VWA1 SLC5A4 COL4A6 PTGER3 RCVRN GIGYF1 ZNF335 SACK1A DNAAF1 ADGRG3 PLEKHM1 TCL1A CLTCL1 TRIM50 MYBPC2 GID4 CCDC87 SAMD4B HKDC1 CHMP1B RNF5 PTGES2 GJD2 DIAPH1 ALPI INCENP FOCAD ASIP SPRN GUCA1C OGFR GIMAP4 KLK1 ACP2 CYP2C18 XPNPEP1 ESR1 TP63 KIR2DL1

Column: 41419_2023_5788_MOESM3_ESM.txt--Unnamed_847
Caption: on five independent GBM expression datasets for all the human TFs [33] (Supplementary Table **S2**)  Supplementary Table S2
Genes (71): CR2 APOL4 TIPRL CPA2 DCLRE1A CDS1 ZNF287 GPRIN2 TSSK3 ZBTB7A RAI1 BBC3 MRPS34 SHBG SLC5A5 SLC6A5 EPOR EDA GSG1 CYTH4 BOK EMX1 MAGEC2 TLN2 ZNF280A PPP3CC KIR2DL3 MYBPC3 EVC ABO ADAMTS8 CFAP74 NPBWR2 DTNB TRAPPC13 TUB HIC2 PLA2G3 CCT8L2 DUOX2 PDX1 PPP1R37 CENPO SUPT4H1 PCSK6 RNF122 ALPK3 INPP5J PCDHB12 PNMA3 ITFG2 KCNC3 PSD3 ERBB3 ZNF436 CAPN11 PRLR PSMB10 ZFAND3 SPACA1 AXIN2 CACNA1B FOXB1 WBP1L SLC23A2 SLC22A11 SLC17A4 ALDH1A2 PANX2 TSPO2 CYP4A22

Column: 41419_2023_5788_MOESM3_ESM.txt--Unnamed_848
Caption: on five independent GBM expression datasets for all the human TFs [33] (Supplementary Table **S2**)  Supplementary Table S2
Genes (65): AZI2 S100A8 ADAMTS7 CELA2B DNAJC5G KIR2DL2 GBA3 ERBB3 C11orf21 FANCF NTRK1 RIOX2 PTGFR C11orf16 VPS13A OSGIN1 SLAMF1 PSG3 TGM2 NCOR1 SFTPB CEP68 ADCK2 ARHGEF16 KCNK2 AVEN SLC25A10 OMP TEC CLEC3A CSF2 MYBPH LARP6 TGM5 B4GALT1 DNAJC4 OR3A3 BCL2L10 MUC8 PRDM8 RTBDN FAM217A DEFB1 RLN2 ARL4C CYP2C19 F11 SLC26A3 TUBB1 SIRT5 KCNAB3 AMN PDZD7 GCNT4 TAS2R4 SOX1 H1-4 BCO1 SLC22A13 PRLH CRCT1 KLK2 GDF15 KCNAB1 TMEM52

Column: 41419_2023_5788_MOESM3_ESM.txt--Unnamed_849
Caption: on five independent GBM expression datasets for all the human TFs [33] (Supplementary Table **S2**)  Supplementary Table S2
Genes (62): MYF6 FERD3L H4C7 SLC6A4 ITFG2 KRT9 DLX2 SPATA6 GPA33 EPHB4 TAS2R7 ANO2 IFNA17 CTBP2 HOXD12 ASTN1 PON1 KIF17 TEX13A LYNX1 C4orf17 GRM5 ADRB1 CYP19A1 ASB4 TONSL HROB WDR41 CEMP1 EPB41 RCN3 CYBA ASCL3 CLCN7 A4GALT SLC52A1 MED9 UNC93B1 SPATA19 GP9 CD22 LDLR KY ZNF701 LIPE PLIN4 SEC22A SORBS1 PDZK1IP1 FGF17 C1orf105 CELF3 SLC22A2 CLDN18 GABRG3 TMEM74B TULP2 DYSF FGFBP1 MDFIC AKR1E2 HBQ1

Column: 41419_2023_5788_MOESM3_ESM.txt--Unnamed_850
Caption: on five independent GBM expression datasets for all the human TFs [33] (Supplementary Table **S2**)  Supplementary Table S2
Genes (65): PFKFB4 CBY2 OR1A2 H2BC17 IMPG2 CHST8 SLC52A1 CYP2E1 RSPO4 LIME1 MTAP MYH2 TRAPPC9 PAX8 IFT52 TNR MTMR8 MGAT3 HIC2 TBC1D2B PGP ADCY9 SLC24A2 GABRR2 ZNF384 XCL1 ACP6 KRT84 BCL3 PSG4 AGFG2 DLX2 PGBDF TIMP2 PGK2 OAZ3 NEU3 PLA2G2E WNT1 SLC6A7 FGF4 SLC6A2 LRRC8E CFB CHMP5 TERT TMEM209 FHIP1A IFNL1 MYL7 PIM3 KIR2DL5A SLC39A8 MKRN1 GCNT4 NME8 VEZT KIF2B DRD2 MRPS30 PAX9 S1PR5 FOXO4 PKP4 NCKIPSD

Column: 41419_2023_5788_MOESM3_ESM.txt--Unnamed_851
Caption: on five independent GBM expression datasets for all the human TFs [33] (Supplementary Table **S2**)  Supplementary Table S2
Genes (63): FGF5 SLC30A5 MYH4 TTC27 PHLDB1 MACO1 XCR1 KDM5B PADI4 ADAM20 CYP2C9 ADGRF4 GSC2 AGPAT5 SLC26A3 FXYD3 FLG L3MBTL1 RARB MAPK3 SH2B1 CTAG2 UTS2 RBFOX2 IMPACT NFKBIE MCF2 ZNF280A KCNK9 RRP8 VCX2 GJD2 GPR31 PSG5 SLC22A1 PRLH SLC15A1 ATP2A3 ESPN CRCT1 TRIM21 REN IBA57 HPS1 S1PR5 UBOX5 PGM5 NRG1 PTEN METTL23 CHRNA2 OR2H2 KCNC2 SPAM1 RGSL1 DRD2 DNPH1 DMD CLIP4 GDF2 RAB3IL1 ZFP57 KLK1

Column: 41419_2023_5788_MOESM3_ESM.txt--Unnamed_852
Caption: on five independent GBM expression datasets for all the human TFs [33] (Supplementary Table **S2**)  Supplementary Table S2
Genes (62): CFTR FGF6 FMNL1 CASZ1 KRTAP4-12 MRPS10 TSGA13 AMPD3 BARHL1 EPX ZACN MYH6 PHLDB1 BEND7 LILRB5 CLCN3 UCP1 CACNA1G GBA3 CREBBP EPN1 UNC5B MPPE1 CLU CDC25C PF4 FSCN2 GIMAP5 MED16 EPS8L1 SOX14 HMGCS2 FAM135B SLC18A2 BMP3 RER1 CAPN6 KPLCE CHIA MMP25 AP4E1 BTRC PHF7 KANK3 BST2 ARMC9 AIRIM SAMD11 TSNARE1 WNT3 TMF1 SLC27A2 FBXL13 MT4 VAMP1 CPN2 PDE6A SERPINA2 GIPR SEC14L4 PCDHB12 SAGE1

Column: 41419_2023_5788_MOESM3_ESM.txt--Unnamed_853
Caption: on five independent GBM expression datasets for all the human TFs [33] (Supplementary Table **S2**)  Supplementary Table S2
Genes (61): SERPINB13 SOCS7 NCR2 HNF4A USP26 SLC28A1 COL4A3 CRBN ACE2 YBX2 TMEM121 TP63 TSEN34 LENEP FGF8 C1orf105 BMX OR51E2 PHOX2A AJAP1 BRME1 NFKB2 PDHA2 TCF3 WNT6 ABCB9 NAP1L1 TRIM46 FADD MYH11 ULK4 PSKH1 C12orf56 SUSD5 TMEM107 TGM2 SBF1 MMP25 NPTXR TGFBR2 PDPR LUZP4 MUC16 SMCP PCDHGA11 AFF2 POFUT2 ICE2 AQP6 COL2A1 MAPK15 SLC30A2 TNS1 NEUROG2 TRMT61A CD4 MLXIPL AP1G1 BPI PNMA8A LGI3

Column: 41419_2023_5788_MOESM3_ESM.txt--Unnamed_854
Caption: on five independent GBM expression datasets for all the human TFs [33] (Supplementary Table **S2**)  Supplementary Table S2
Genes (60): MMP16 INO80B MSX1 ODR4 BRF1 PCLO ADM2 THBS3 HAS1 RTL3 PRG3 DCLK2 FGF10 GDAP1L1 UPB1 CLRN1 MCF2L POLR2A CADM3 INSL3 GLT8D1 TRPM8 PRDM2 GKN1 TRIM15 SYT15 SLC28A3 MLANA THPO LZTS1 MAPK8IP3 EFNA2 SIGLEC15 FCGR2A CTAG2 PLD2 IPCEF1 NPEPL1 PDE4A LARGE2 SERPINC1 INPP5J SLC23A3 HAO2 SLC2A8 ERP44 ANO10 HNRNPL SPINK2 OR1A2 WDR93 PCDH11Y PTPN21 MICALL2 SLC22A14 CATSPERB REG1A GOLGA1 MTMR7 APC

Column: 41419_2023_5788_MOESM3_ESM.txt--Unnamed_855
Caption: on five independent GBM expression datasets for all the human TFs [33] (Supplementary Table **S2**)  Supplementary Table S2
Genes (66): PDE12 DCUN1D2 PIK3R5 SEC22B ARID4A NCR2 TAF6L TLX2 GRSF1 SOX5 BMX CYP3A7 PDE4D KRT74 SLC7A8 WIPF1 ACRV1 CASP14 ATOH1 ZSCAN12 TNFRSF11B HABP4 GPX2 EHD3 ZBED5 MCFD2 ADRA2B CTAG2 MRM1 PROCR CYP2E1 HPD PDLIM7 GRK2 NFATC1 GDF11 UPK1A TEX11 RNF138 CERS3 PIWIL2 GJB4 HTR6 RASSF7 CD244 CEACAM19 SLC30A2 SLC29A3 SPINT1 PPIL6 SMPD3 OR2C1 SGK2 IRF4 DTX3 FABP7 KIRREL1 MAPK15 TNK1 CASP2 PNMA3 FAM178B MB INHBB GNG13 LTB

Column: 41419_2023_5788_MOESM3_ESM.txt--Unnamed_856
Caption: on five independent GBM expression datasets for all the human TFs [33] (Supplementary Table **S2**)  Supplementary Table S2
Genes (63): HMOX1 ATP6V1D BPIFA1 COL10A1 KLHL22 BPTF ADAMTS20 FRMPD1 GNAT1 B3GALT1 RIPOR1 SLC2A4 NUP107 GJC2 DDX43 SEMG2 SLC25A2 PIM2 RNF7 RORC GUCY2C PLD1 PRTN3 NFATC2 HOXB13 XCR1 LRRC3 FIBIN KLK4 PSORS1C1 GGTLC2 BCL2 PLEKHO2 MUC4 UBTD1 SMIM7 ESR1 PAPOLB FASN NT5M SEC31A CEACAM7 PRND NUDT7 OPN5 HOXB1 HNRNPU FBXL15 CCDC13 ITGB7 HPX MYH13 UGT2B15 PGK2 CD5 APOOL NPFFR1 B4GALNT1 UPK2 ACRV1 VWA7 C16orf78 SPRR1A

Column: 41419_2023_5788_MOESM3_ESM.txt--Unnamed_857
Caption: on five independent GBM expression datasets for all the human TFs [33] (Supplementary Table **S2**)  Supplementary Table S2
Genes (64): SPMAP2 NR1I3 SLC38A7 YBX3 KCNAB1 RPRD2 ADARB1 ADGRF4 CCDC90B GZMM SH2D1A MIER2 POFUT2 IMPG2 COL14A1 TBX5 HOXC12 SHANK2 CYP1A1 GPR32 ANO3 FBXW10B AAK1 TRPC7 PIP ATP1A3 CENPO KIAA0930 PDLIM4 ZMIZ2 RNF186 PICALM SERPINB13 VTCN1 KLHL21 ALDH1A2 AP2B1 PDGFB USH2A PTGER3 TONSL RFC1 MAG RHBDL1 POLL PIGA MYL2 SPRR1B WDR87 KCNC4 IL1RN SLC2A9 BTNL3 AJAP1 DEFB124 WDR91 IFITM1 ANKRA2 CCT8L2 WIPI1 RBP4 SCARA5 KLK12 CALML3

Column: 41419_2023_5788_MOESM3_ESM.txt--Unnamed_858
Caption: on five independent GBM expression datasets for all the human TFs [33] (Supplementary Table **S2**)  Supplementary Table S2
Genes (67): PBOV1 ZNF592 LMTK2 CALML3 AAMDC NEBL ADRB1 CNOT1 CACNG2 PKDREJ HAO2 MYH14 NACA2 CXCL9 SPMAP1 HTR4 IL37 URB1 VAPB PGLYRP4 LMNA GCNT4 SLC22A2 CCT8L2 SRMS ZNF407 NEUROG1 USP2 DCLK1 NCOA1 SLC33A1 JRK TBX2 PITX3 EPHA1 SCARB1 ADGRG3 MT4 PRSS50 NQO2 CEACAM3 TRIM62 ATP12A TMEM38B PIGR H1-5 AKAP4 BLTP1 ADRB3 NKAPD1 VNN1 ADAM20 DNASE1 KANK2 GABRB2 SFRP5 ZBTB7A OSGIN1 C19orf47 SPATA16 CRHR1 HOXD13 ZNF528 NKAIN3 MUC5AC NECTIN4 GPR50

Column: 41419_2023_5788_MOESM3_ESM.txt--Unnamed_859
Caption: on five independent GBM expression datasets for all the human TFs [33] (Supplementary Table **S2**)  Supplementary Table S2
Genes (65): SHC2 RIMS1 USP22 SLURP1 P2RX2 DERL2 RBKS SDK2 KCNK9 GPRC6A COX5A MSMB VAMP1 TPST2 AP5S1 NPR3 STAB2 ZNF529 ZMYM6 LILRA5 ORAI2 CCDC197 BDKRB1 MYL10 TMEM59 DTNB HTR1B CNR2 CYP2D6 PIP4K2B SLC44A4 MAPK8IP3 NR4A1 HDAC11 GHRH INTS15 FFAR1 WNT6 SNX1 CIMAP3 USP29 NRXN3 HRH2 TPSAB1 BTAF1 TRIM46 KRTAP17-1 FABP2 IKZF1 HUNK SSX1 KRT17 SLIT1 PKD2L1 NF2 HBZ CCAR2 MMP26 ZNF609 IL24 AMN ATP1A4 HSPB7 CYP2A7 SYTL2

Column: 41419_2023_5788_MOESM3_ESM.txt--Unnamed_860
Caption: on five independent GBM expression datasets for all the human TFs [33] (Supplementary Table **S2**)  Supplementary Table S2
Genes (66): GABRP DUOX2 CEP57 ITGAL SLC34A2 RAB5B RNF128 JPH2 ZFPL1 NPAS1 UGT1A6 PBOV1 VENTX FLI1 IVD RDH5 UNC5CL TMCO2 CNR2 ILDR1 RRP12 PLA2G2E NCAPH2 SERF2 CYP8B1 SLC45A2 WDR25 GNAT1 RPAP3 L1CAM LPCAT4 NPHS2 CCDC85B LRRK2 FOXRED2 SLC39A7 PLAAT2 CR1 CD4 STXBP5L PIK3R2 HTR1D LCN2 C10orf95 VPS53 PIP5K1A SPMAP2 DAB1 DOCK6 BMP6 GUCA1B MRM2 PDE3B SSX5 DRD3 RAX FOXL1 SCTR GPR101 POFUT2 IL25 NR5A1 TRIM10 TAL1 PKP1 PDZD7

Column: 41419_2023_5788_MOESM3_ESM.txt--Unnamed_861
Caption: on five independent GBM expression datasets for all the human TFs [33] (Supplementary Table **S2**)  Supplementary Table S2
Genes (63): HECTD4 SYNDIG1 CREB3L1 ZNF688 CLEC1A IL6R SLC19A3 ADAM19 BCAS4 CCL23 APOA1 INHA HBP1 PPP4R4 GIPC1 FRMD1 H2AP TFAP2D TP53TG5 EPS8L1 LIN28A PLA2G5 PLA2G1B ANK1 KIRREL1 RAB22A DNAJB12 VGLL1 HNRNPUL2 BAZ2A UBAP2 PTGDR CLEC4C ETV7 CDKL5 ZC3H13 TMPRSS13 RNFT1 SLC5A1 FAM217A TAF6L HOXC8 ELF5 BRF1 GPSM3 BMP3 CPN2 LRRC3 KCNK5 ZFP36L1 TPO MOSPD1 SPICE1 RIMBP2 GDPD5 BCL2L1 CAMK1G KLF14 MUC5AC PDE4A CRHR2 NPHS1 DHRS3

Column: 41419_2023_5788_MOESM3_ESM.txt--Unnamed_862
Caption: on five independent GBM expression datasets for all the human TFs [33] (Supplementary Table **S2**)  Supplementary Table S2
Genes (64): OBSCN SYT15 LAMC2 AMBN PRDM8 SLC6A2 CSN1S1 CREM CDKN2B MAGEC2 BTG4 PLA2G2D NPAS2 GPX2 FERRY3 LKAAEAR1 LCOR RASGRP2 KLF1 TMEM121 KLK15 LMX1A ZNF804A VIPR2 CSGALNACT2 HIPK3 HTR5A IQSEC2 RGS7 PRX GRPR SOCS1 FERD3L TP53AIP1 NAGLU SLC5A7 NADK ADAMTSL3 DDRGK1 CBX5 SULT1A2 KLHL26 KRT20 TIAL1 POLL RABGAP1L PDE6A NOCT KCNC4 PPP1R12B WNT10A CAMK1G VDR TMPRSS15 AURKC FSTL4 NPPB PSMB9 MAPK11 RGCC TLR8 MAP6D1 TUBAL3 HOXC12

Column: 41419_2023_5788_MOESM3_ESM.txt--Unnamed_863
Caption: on five independent GBM expression datasets for all the human TFs [33] (Supplementary Table **S2**)  Supplementary Table S2
Genes (61): PLD2 A1CF FSCN3 ZNF556 C4orf17 F12 PRPH2 SLC12A3 SLC38A4 PDPK1 PTGIR SLC4A5 NPPC BTN2A2 CDC42BPG GATA2 TRMU TBX2 FBXO5 VPREB3 CLOCK PBX1 GRM4 ADAM19 CHST3 AMBP SLC25A24 HCN2 PYY SPN MIP UNG PAPPA MBIP SLC6A12 HRH2 SLAMF8 RASSF7 PRPF31 CRYGC ITPRID1 SULT2B1 GPR132 KLK13 GLRA3 CCDC33 ANKRD34C MORN1 KLC3 TRPM8 LILRB3 ALPK1 HTR6 VAMP5 UNC13D CRISP1 PPP1R2 HNF1A SQSTM1 B9D2 PDE1B

Column: 41419_2023_5788_MOESM3_ESM.txt--Unnamed_864
Caption: on five independent GBM expression datasets for all the human TFs [33] (Supplementary Table **S2**)  Supplementary Table S2
Genes (60): FAM186B PVR C5AR2 LAD1 ELOVL5 CEACAM1 COL11A2 CSRP3 MTHFR CNTNAP1 ACP5 PLPBP GATA1 HSPA12A ADRA1D WFDC2 HTR1A NRAP ZNF592 FGF6 ANXA9 SLC6A13 AIRE ZNF174 USP27X PRDM8 WDR3 PLEKHA6 ALPI ELOVL1 MUSK ZFTRAF1 TFIP11 HTR7 MMP15 DNAJC15 FHL3 SBNO1 ARMC6 MRTFA DNAJC16 PITX3 TACR3 AGAP2 ADAMTSL4 TMEM190 ANKRD17 PRKCG AAK1 TCHH NIPAL3 KRT24 MLANA LAGE3 INPP4A MTMR7 CYSLTR2 IGHMBP2 SIRT6 LRTM1

Column: 41419_2023_5788_MOESM3_ESM.txt--Unnamed_865
Caption: on five independent GBM expression datasets for all the human TFs [33] (Supplementary Table **S2**)  Supplementary Table S2
Genes (65): RHBDD3 FAS MFNG TSSK3 FZD9 OR10H2 FAM194C LPIN3 MRM1 UBE2I MMP17 FUT3 RECQL5 HROB ADH6 EPHA1 FBXO24 LDB3 RENBP RBP3 GBX1 WIZ GPR132 GPX5 GFRA4 PAK1IP1 CAV2 CDK3 HTR4 EFR3B ZNF185 TXNDC2 PLEKHG3 LRFN2 CADM3 MUC8 IL17B FLT3 OCRL KANSL3 RAB38 CCN5 SLC6A2 RPRD2 HYAL1 EPB41L1 ZNF24 FGFR4 SERPINA7 NR3C1 TMPRSS4 CD3G SH3PXD2A ATP2A3 PCDH11X SSTR2 APLF GHRL MED28 KLK12 CROCC INPP5K KIR2DS1 KIRREL1 TMEM127

Column: 41419_2023_5788_MOESM3_ESM.txt--Unnamed_866
Caption: on five independent GBM expression datasets for all the human TFs [33] (Supplementary Table **S2**)  Supplementary Table S2
Genes (66): C4orf17 CCDC70 POLG CCDC88C MCF2L RTEL1 TMPRSS5 C5AR2 RAB15 ATXN3L MTHFR C1orf210 CYP11B2 CXCR5 ZFHX2 IDUA WNT11 NHSL2 FRMPD4 KIR2DL1 ANO9 P2RX2 ZC3H7B KHK NOC3L WRAP53 RAB38 ANKRD12 DNASE1L2 SLC5A5 PLEKHG6 MYO16 ERC1 MIP NPY2R BPY2 NRTN REM1 ITGA6 MYO5A HNF1A ELAPOR1 SLC6A4 NTN3 MDGA1 KLK14 LARP4B CYLD FSTL3 ITGAL CHRM2 MUC13 CHAD TG ZBTB7A UBR2 CABP1 WFDC1 AXIN1 SPATA31H1 TVP23B TRIM17 RNF122 TRIM21 NLRP3 TLR8

Column: 41419_2023_5788_MOESM3_ESM.txt--Unnamed_867
Caption: on five independent GBM expression datasets for all the human TFs [33] (Supplementary Table **S2**)  Supplementary Table S2
Genes (60): SNED1 WNK1 CDHR2 TMC7 PTBP3 ZNF221 SPIB OGFOD2 TRAPPC9 HDGFL1 AQP6 ARSD TYMP SYCN BET1L NTF3 NCKIPSD DISC1 RAD50 KRT79 INPP4A IQSEC2 DZIP3 DRD5 ZC3H13 GRIN2B VIT AMACR TECTB NLGN2 ZC3H7B ATP5PO SLC6A5 C11orf16 WNT16 SLC5A2 MYO7A IL2RG GLYAT PIWIL2 GSTA3 MAPRE3 ZNF414 GMCL1 SURF1 OR1A1 DAOA AMELX FBXO24 POU2F3 PLXNB2 DNM1 RTN3 SOS1 TCF3 MROH9 OR52A1 ANXA9 MEF2C MAGOHB

Column: 41419_2023_5788_MOESM3_ESM.txt--Unnamed_868
Caption: on five independent GBM expression datasets for all the human TFs [33] (Supplementary Table **S2**)  Supplementary Table S2
Genes (58): JAK3 ADAM19 SOAT2 PRMT2IP BTNL2 CHST5 SPATA31H1 ICOSLG SRC XDH NTRK1 PSG6 GRK4 TAP2 NRIP3 POMK DCAKD MIP PMFBP1 KRT34 CPN2 TJAP1 GJB4 NGB COBLL1 PTPN1 UBXN2B ADAMTSL5 TRPM8 DNAJC1 NANOS3 SLC25A3 GNL3L SLC7A4 GPN3 GATA2 DMXL2 TAPT1 NCBP3 TBC1D1 ZFAT CYP1A2 S1PR3 TBCD WNT4 VAMP5 GALNT8 PRX IL37 MEIOB AVP TNP2 KANK3 TEC DIMT1 LGALS13 SCNN1A CAPN6

Column: 41419_2023_5788_MOESM3_ESM.txt--Unnamed_869
Caption: on five independent GBM expression datasets for all the human TFs [33] (Supplementary Table **S2**)  Supplementary Table S2
Genes (57): TLK2 GYPB WNT11 MST1R SERPINB10 GDNF CRISP1 APOBEC3G LIMK1 WNT6 RSPO4 PTGER1 CXCR3 KIR2DL1 GPR6 GSG1 FARS2 CDH2 AFF2 FAXDC2 CLEC4G CHD5 RAB26 MEAK7 PNLIP CNTNAP2 PRAMEF11 NTN3 SLC9A3 HFE ALOX15 DKK1 DYNLT2 TMEM259 RASAL1 PYY HS6ST2 RPF1 TLCD3A AQP3 TFF2 PCDH1 FCN2 CASP10 ZNF276 TAS2R9 GRM2 ADAM11 OSBP2 USP29 AMZ1 ADCY2 PRUNE2 OXCT2 ACSM3 MAPK8IP3 BCL2L14

Column: 41419_2023_5788_MOESM3_ESM.txt--Unnamed_870
Caption: on five independent GBM expression datasets for all the human TFs [33] (Supplementary Table **S2**)  Supplementary Table S2
Genes (60): KLF12 BCL7A GSG1 DAOA MIA3 NTSR1 IKBKE ARHGAP28 MCHR2 PNLIPRP1 KRT75 PROK1 SERPINB13 SCTR C2CD3 CXXC1 CAMK1G HMX1 DEF6 TMEM33 PRDM11 ZSCAN20 SLC9A7 IL38 KCNH3 WT1 ADCY1 AP1M2 NR2E3 LAMB4 ACSM5 WRNIP1 TMEM52 SLC34A1 KIR3DL3 IL25 ACACB GSK3A CLTA DNAJC4 TFR2 ARHGEF6 SLAMF7 NOD1 MTNR1B ATP1A3 TGM4 TNR CADPS2 INTS8 CSF2RB BAIAP2 SLCO5A1 MID1 GRM1 GPRC5D ADA APOC3 PRPS1L1 SYNE4

Column: 41419_2023_5788_MOESM3_ESM.txt--Unnamed_871
Caption: on five independent GBM expression datasets for all the human TFs [33] (Supplementary Table **S2**)  Supplementary Table S2
Genes (61): SAXO6 ACKR5 PIGR SPRR4 HES7 APC2 GYPE RNASET2 ESR1 GRIP1 SRC SMARCA2 LY6G6D MMP24 SLIT3 CABP4 NEK1 BST1 TIMM17A HRC SIGLEC8 PNMT PAOX KRT33A DLEC1 COX4I2 DPPA5 FOXD1 CPEB1 PAH NENF SLC22A24 TBC1D25 SOCS1 DEFB121 MYL2 NSMF ALOX12B ZNF460 XCR1 YEATS4 VWA7 PRLR GLP1R RNF123 CTRB2 UBE2NL IFT122 PRRG3 TNNI3 SAMD4A RAB25 ZFP57 KLHL36 PATZ1 LPCAT4 GLP2R SPX ZNF324B PSMG2 LCK

Column: 41419_2023_5788_MOESM3_ESM.txt--Unnamed_872
Caption: on five independent GBM expression datasets for all the human TFs [33] (Supplementary Table **S2**)  Supplementary Table S2
Genes (52): FIZ1 ELL2 TBL1Y PTCRA ST8SIA2 YWHAB HNF1A CSF3 PRODH2 CACFD1 H1-7 DGCR6L VAT1 DIRAS2 GLP1R CA5B PSPN SLC38A12 TPO ZACN FUT6 TRIM48 SPX HPGD ZNF302 RASSF7 PKP1 SMAD6 XDH SEC14L3 KCNK13 PYGO1 BMP8B PGLYRP4 AP1M2 PZP ZSCAN10 GNB3 KIR2DL2 PXDC1 ZSWIM1 SLX4 INSL5 ATOH1 GUCA1B PNPLA2 SFTPC ADD1 CDKN2AIP ATP13A3 IL6R HAND2

Column: 41419_2023_5788_MOESM3_ESM.txt--Unnamed_873
Caption: on five independent GBM expression datasets for all the human TFs [33] (Supplementary Table **S2**)  Supplementary Table S2
Genes (63): RABGAP1 CLDN17 MCF2L CAMLG TSNARE1 CHIC1 TRIO CDKN2B AQP3 CDH22 INSL5 SLC22A7 HAAO NANOS3 FIBCD1 GJD2 B9D1 PDLIM4 TMEM106B LMOD1 POMC SLC30A2 SVEP1 EDN3 PRR14L FRS2 ARPC2 DLEC1 CASQ1 ATP4A ZBTB32 ACRBP TNS4 WDR12 TRHR SMCP MTMR1 INSL3 APOBEC1 HHLA1 ZHX3 SNX1 IFNA6 BTRC XPNPEP2 ZNF771 FGF17 APOBEC3G PIAS1 NTF3 RHOH SLURP1 URB1 PIWIL2 NKPD1 H6PD EVX1 OSBPL9 CACNG4 ADRA1A GUCA2B RAB3IL1 KHDRBS2

Column: 41419_2023_5788_MOESM3_ESM.txt--Unnamed_874
Caption: on five independent GBM expression datasets for all the human TFs [33] (Supplementary Table **S2**)  Supplementary Table S2
Genes (55): POU6F1 SNTG2 TRIM44 CACNA1E INSRR PTTG2 SMPX IGFALS RGR CFAP68 SLC45A2 SLC16A8 HTR7 TSR3 COL27A1 FGF22 RAI14 AFF1 TMA16 RARG MAP1A CD80 GPR31 PRSS55 PON1 HRG EPS15 CRYGC PYHIN1 KBTBD11 CPLANE2 PML GPR174 AFF2 RSPO4 GUCY2C NKD1 ATP4B OR3A2 GNG5 C10orf95 ZNHIT6 COL10A1 C6orf15 FGFBP1 ADAMTS20 TMX3 SH3TC2 S100A14 FFAR3 SQSTM1 NFYB GPR3 ZBED2 AREG

Column: 41419_2023_5788_MOESM3_ESM.txt--Unnamed_875
Caption: on five independent GBM expression datasets for all the human TFs [33] (Supplementary Table **S2**)  Supplementary Table S2
Genes (59): KIF2B MAN1A2 TBC1D10C PPP3CC PAWR LCN1 RAP1GAP LRFN2 EVC OTOF CDC5L GABRD PFDN6 RRAD C4BPA COL4A3 RHD CLDN18 MYLK2 GUCY2F HHIPL2 SMG8 PKNOX1 MYO3A OR3A1 PLA2G2E ZSCAN1 OPRD1 TGM6 OSBPL10 CCDC59 PRPS1L1 ICA1 ADAM12 AP1S2 PSMA2 SPTBN4 G6PC1 SIDT1 SYNGR4 NPHP4 BMP6 ARID1A GFRA4 PCDHA10 CAST KRT23 SNAI1 TM4SF20 BBLN PTCH2 ESS2 GYS2 POU3F1 USP33 ALOX12 WNT3 WRNIP1 ZC3H7B

Column: 41419_2023_5788_MOESM3_ESM.txt--Unnamed_876
Caption: on five independent GBM expression datasets for all the human TFs [33] (Supplementary Table **S2**)  Supplementary Table S2
Genes (62): SYT12 NHLRC2 NPC1L1 PPP1R13L CYB561 ACTL7B IFNA21 TCF25 STXBP5L SH2D3C KRT76 CRNN ARPC2 RAP2B HYAL4 KIF2A P2RX2 CD3E CLSTN3 GPR21 EDA2R ALPG XPO7 RAB33B ISLR2 CRP PHF3 SOCS7 TSHB ADRB3 ZNF215 IL5 KLK15 CSNK1G1 CIITA KLHL35 ADAM15 LCN1 NKD1 PIP5K1B HCRTR1 KANK1 TTLL10 ZFPL1 TINAGL1 B3GNT4 EPOR ALAS2 GRIN1 QRSL1 NOX1 ZNF552 NDUFA2 PTPN13 LRRC20 NIPAL2 LCE3D GPR173 MUC3A RIOK2 ASPG BPIFB2

Column: 41419_2023_5788_MOESM3_ESM.txt--Unnamed_877
Caption: on five independent GBM expression datasets for all the human TFs [33] (Supplementary Table **S2**)  Supplementary Table S2
Genes (61): AKAP13 SLC68A1 ZFPL1 RFPL1 GCH1 PRSS50 CALHM1 CCDC88A KRTAP4-7 KIF21B VPS13D RNF43 GOLT1B TTR DRC2 TMEM168 MOGAT3 CIDEB KLHL1 NPBWR2 TAS1R2 IL18BP PTGER3 PDE6G MRS2 SPATC1 SHBG CCKAR SLC9A1 SOD3 COQ8B RNF186 GPR32 IDH3G CFAP74 KCNV2 GRK2 OPRL1 SPAG11B IL21 MYH11 ADAMTS7 RETNLB TFR2 PPP1R2C PADI1 STH MCF2 DYNC1LI1 ZNF467 KRT3 BPI RBL2 CYB5R5 INSL6 GSG1 CLDN14 ZNF221 IKZF4 LMNA KRT83

Column: 41419_2023_5788_MOESM3_ESM.txt--Unnamed_878
Caption: on five independent GBM expression datasets for all the human TFs [33] (Supplementary Table **S2**)  Supplementary Table S2
Genes (57): GSK3A NCKIPSD RPL18 COX4I2 TBCCD1 OR2S2 TFAP2B ALS2CL MTARC1 CSHL1 PRICKLE3 CLIC1 KRT15 TECTA TPD52L3 TCL1A PSG7 SNAP23 TRPM8 KCNH6 RFPL1 KCNMA1 TCF20 DLL4 OR3A1 MRPL39 SHISAL2A CLOCK MXD3 FBXL18 KLHL35 GRIN1 ASB2 USP7 PTPN22 GDNF HNF4A PAPPA2 BEGAIN MBD3L1 TSSK3 SSTR1 TMEM144 ITGB4 MPL TSPAN13 ZNF467 CEP250 SPAG11B LPAR3 MTHFR NRP2 BEST1 TRMT9B CCL27 TBC1D8B PNMA3

Column: 41419_2023_5788_MOESM3_ESM.txt--Unnamed_879
Caption: on five independent GBM expression datasets for all the human TFs [33] (Supplementary Table **S2**)  Supplementary Table S2
Genes (52): CDS1 APOH HPX TTC38 DNAJC22 RMI1 GPR15LG KRT7 HPS1 AKAP3 CD8A PLAT GUCA2B RIMBP2 LETM1 OXCT2 DPT CDC73 RPS6KA4 FBXL19 CACNA1C IZUMO4 CASP14 TRPA1 AICDA ZFHX2 PLEKHA8 PRAME KRT37 GJA8 DNMT3L OMP EXOC3L2 SPAM1 ARPC3 NRIP2 MIXL1 TNK2 ADAMTS12 MORF4L1 EPHB2 SERPINB13 RGS12 NPAP1 OPN1SW ACOT7 AFF2 PADI1 SNCA PHF7 RNASEL APOA2

Column: 41419_2023_5788_MOESM3_ESM.txt--Unnamed_880
Caption: on five independent GBM expression datasets for all the human TFs [33] (Supplementary Table **S2**)  Supplementary Table S2
Genes (56): HAUS6 MLNR ALB SPDEF SERPINB3 SDHAF3 TM2D1 TRIM51 OTX1 TEX28 GRK1 ANKRD33 PGM5 DPYSL4 CFAP74 NEU3 PAQR5 PIGR SRL PRDM1 TRMT1 CACNA1H L3MBTL1 POLN ZMAT4 TECTA DERA KRT82 FSCB ATP8A2 SCML4 SIRT5 GUCY2F NCAPH2 OSGIN1 S100A7 SLC22A7 ARSK TMEM40 DUOXA1 SLC6A20 RASGRP2 IL7R MC3R TAPBP NPR3 NR6A1 PIGO IGL CASP10 URB1 CRACDL MOS ASB4 CTNNA1 GFER

Column: 41419_2023_5788_MOESM3_ESM.txt--Unnamed_881
Caption: on five independent GBM expression datasets for all the human TFs [33] (Supplementary Table **S2**)  Supplementary Table S2
Genes (61): HTR1D PSPN H1-6 NPAP1 PDE1C RAB3IL1 PRDM11 GGA2 GLT8D2 SAG ADGRF1 RNF39 KMT5C PDX1 C11orf16 MYL2 DUSP26 WRNIP1 GYPA HPCAL4 AJAP1 PKHD1 PSD MOGAT3 CYP4A22 CYP11B2 NFYB CLDN6 MAT1A DNAJC6 ADH6 SYNJ2 RIMS1 AP1M2 NUTM1 PRDM2 RALGAPB SLC6A7 BMP8A GHRHR AQP10 FOXO3 RETN SPIB LAMP1 TSSK2 EMILIN2 RAB11FIP3 ANKEF1 MCHR2 FGF16 KRT85 TMEM39A PUS7 FOXA2 P2RX3 PKDREJ ARSD HAGHL CYP2C18 BMP2

Column: 41419_2023_5788_MOESM3_ESM.txt--Unnamed_882
Caption: on five independent GBM expression datasets for all the human TFs [33] (Supplementary Table **S2**)  Supplementary Table S2
Genes (58): SDC1 SOAT2 FAM221B UCP1 PSG3 LRRC1 CACTIN INTS12 ZNF839 SLC44A1 CDHR5 MAG DOHH BTG4 GP2 INSRR MICU1 SPINK2 AP4S1 NDRG2 PRDM14 DOCK5 DMRTB1 HABP2 CD2 SLC22A23 ACVR1B P2RY2 PRND NSD3 C2CD2L GJB4 AP5M1 KYAT3 SMAD6 FRMPD4 CCL24 IFNL2 CTLA4 MAP2K7 LGALS8 TBX18 GP1BA MPZL2 EPS8L1 PDZK1IP1 HIF3A SLC30A5 GLIPR1L1 IL19 INSL3 PNMA3 PTCH1 FFAR3 PERM1 PKMYT1 CR1 SLAMF7

Column: 41419_2023_5788_MOESM3_ESM.txt--Unnamed_883
Caption: on five independent GBM expression datasets for all the human TFs [33] (Supplementary Table **S2**)  Supplementary Table S2
Genes (57): TGM4 USP2 OPRD1 SPINK4 PDX1 LZTS1 P2RY4 PECAM1 GJC2 PLCXD2 P2RY11 TAB1 PHF20L1 FOXE1 HABP2 TLL2 GJA10 IVD OR1A1 CD1B APPL1 ACSM1 OR12D2 WDR62 DNAJB12 ADGRD2 CD33 CLDN1 SIGLEC8 SSX5 TRAPPC10 ZNF503 PLEKHF2 PRDM16 KIR2DS4 PLAT CACNA2D2 PDZD8 CRTAP FCRLA SRCAP SCN10A PRODH2 PRSS22 OCLN HAS1 AIPL1 BSPRY CABYR SEMA4G SPTLC3 FASTKD1 LMX1A SLC22A14 ADRA1D CFAP68 RBBP9

Column: 41419_2023_5788_MOESM3_ESM.txt--Unnamed_884
Caption: on five independent GBM expression datasets for all the human TFs [33] (Supplementary Table **S2**)  Supplementary Table S2
Genes (55): TREML2 MYH14 HTR1A SPINK5 EPS8L1 SERPINA2 ITGA9 TRIM29 KIF5B CCL1 FGB PRLH RGS12 RASGRP2 CXCR3 LETM1 SFT2D3 CILP IL13 RRP8 ADAM20 HCRTR1 PLA2G3 NDUFA8 TRMT61A EXPH5 SIGLEC15 ACVR1B PRELP CCKAR GRIN2C C1QTNF1 BCAM MAP2K7 PLAGL1 IL21R TP53I11 CCR7 OSBP2 MANEA CTSK CD1C SIGLEC8 TH SEMA6C HBM MCF2L GFRA4 SACK1E PPP1R13B ZNF277 DARS2 P2RX6 CDHR2 TSPO2

Column: 41419_2023_5788_MOESM3_ESM.txt--Unnamed_885
Caption: on five independent GBM expression datasets for all the human TFs [33] (Supplementary Table **S2**)  Supplementary Table S2
Genes (55): TGM5 MUC5AC GPR135 INCENP CSNK1G1 GRID2 GALNT6 ZSWIM8 NXPE4 NLRP12 PRSS1 PKD2L1 MAP3K10 IGFBP7 SLIT1 ITGB7 THAP3 HRG KRT35 RUNX1 SPN HSH2D ALOX12 SSX2 GALNT14 PRG3 TRIM3 DOCK9 SNX29 KCNK4 JMJD4 HMHB1 TNMD RPS6KC1 IQCF5 NUP43 ARHGEF39 FATE1 PLAAT2 DCN XCL1 PHF8 KCNH6 TPSG1 RAP2C AVP ABHD6 STRA6 SLAMF7 CD79A MRTFB CDKL5 BOK VPS4B CCL11

Column: 41419_2023_5788_MOESM3_ESM.txt--Unnamed_886
Caption: on five independent GBM expression datasets for all the human TFs [33] (Supplementary Table **S2**)  Supplementary Table S2
Genes (55): HBQ1 GJB4 SMR3B LIPF SERPINC1 NOL3 ASPG TAS2R41 LGR4 GYPB GULP1 NRDE2 FOXC2 HNF1B MS4A6E HRH2 KIF24 MMP17 OR10H2 OTOF NAAA SIRPG HTR4 MLLT10 MYO7A SPP2 EFNB3 PDCD6IP HTATIP2 RARB RPRD1A CCL22 HTR3B PRKACG TBX2 ARHGAP33 SLC2A9 PTPN1 WNT3 TAL1 NRG1 HEMK1 SEC22A ENTREP3 PF4 PAX9 RANBP17 MLNR HSH2D TAAR5 ZNF771 PIK3IP1 PIERCE2 NXPH4 EPS8L3

Column: 41419_2023_5788_MOESM3_ESM.txt--Unnamed_887
Caption: on five independent GBM expression datasets for all the human TFs [33] (Supplementary Table **S2**)  Supplementary Table S2
Genes (58): CCL25 SBSN USP2 GRIN1 JAK3 NKAIN1 TMPRSS4 VRTN RCE1 CDHR5 FFAR3 DEFB119 CAPN13 GDF5 MPO NXT1 TMEM267 ABCC6 RAB35 PRKCE MASP2 CLTB LAMA5 TAC3 SLC6A6 CD8B GRIK4 ACO2 ABCG8 SLC22A16 UPK1B ALKBH4 KLK15 HCRTR1 C8orf48 EMX1 FOXL1 ITPK1 CD22 MOCS2 CEMP1 TAF1 TFR2 EHD4 SRC APOA2 PACC1 INO80D ANAPC13 SLC6A2 RAB3D TPSAB1 TNS4 SHANK1 AHSP BMP3 PRSS33 TULP2

Column: 41419_2023_5788_MOESM3_ESM.txt--Unnamed_888
Caption: on five independent GBM expression datasets for all the human TFs [33] (Supplementary Table **S2**)  Supplementary Table S2
Genes (57): MAGEC2 GPR35 PCSK5 ANGPTL3 LCT HCRTR2 HSPB7 FAM151A IQSEC3 CRB3 ADAMTS7 PANX2 SLC6A14 HNRNPUL2 ADAM28 MKRN2 IFT22 CNIH4 CCNB3 DOCK6 PNMA1 PYGO1 KLK1 PRLH SPTBN5 TRMT2A FGF17 GZMK SIK2 TMPRSS4 CIDEC SLC22A8 HLA-DOA LUC7L3 HRG SACK1A EDAR MED27 PACS1 MTOR CYP2C9 WNT1 CD70 GJA8 CHRNB4 OVGP1 MMP25 LONRF3 CD36 DTX3 EPHB4 XCR1 TAAR2 NIP7 KCNJ11 DEFB123 POFUT2

Column: 41419_2023_5788_MOESM3_ESM.txt--Unnamed_889
Caption: on five independent GBM expression datasets for all the human TFs [33] (Supplementary Table **S2**)  Supplementary Table S2
Genes (57): NCS1 PTRH2 PRLR NR4A1 RHBG TMEM74B ANKH CD79A FGF17 PLA2G2E CACNA1I MYOZ1 ANGPTL3 TNS4 ALAD LMF2 GDF15 SEC22B MED8 F12 REPS2 HAND1 BAZ2A SCLY SLC43A1 PLD1 ANKEF1 CFAP74 SRD5A2 SLC27A2 CDS1 EVX1 C8G CD1B KLK2 PIGZ GJA3 KRT79 ASB16 RRP15 TNFRSF4 SPRR3 KLK1 KCNK10 BOK DEFB125 FAP PVR OPTC RNLS CLDN18 DEFA5 TAS2R7 PLCH1 SLC22A4 IL17A MAP1A

Column: 41419_2023_5788_MOESM3_ESM.txt--Unnamed_890
Caption: on five independent GBM expression datasets for all the human TFs [33] (Supplementary Table **S2**)  Supplementary Table S2
Genes (57): HLA-C LY9 UGT2B15 RASSF9 WNT3 CD6 S100A13 SCLY TFAP2B TBKBP1 ATP6V1C2 SLC13A4 TOMM70 SLC52A1 HES2 OR10H2 TIMM9 CEP250 INCENP XPNPEP1 STAB2 CTSZ PROP1 H2BC14 ANKH VN1R1 SCD NCAPH2 FER1L5 MLLT1 HGFAC NLRP3 WARS2 GPR52 SFTPB ICAM1 EPB41L1 PSG3 KCNC2 PRDM14 ESPNL WNT2 NPR3 MORC4 GJD2 TBX19 CNTNAP1 GALR3 PTPRH AVPR1B KRT3 TNFRSF9 FYCO1 KPLCE NDST2 SMO IHH

Column: 41419_2023_5788_MOESM3_ESM.txt--Unnamed_891
Caption: on five independent GBM expression datasets for all the human TFs [33] (Supplementary Table **S2**)  Supplementary Table S2
Genes (52): TAAR5 H2BC11 BCL11B GFRA4 GEMIN7 STAG3 USP15 TRAF3 SRPK3 PAX8 SALL4 SH2D1A MCF2 SERPINA10 TMEM38B TKFC NCR1 RAI1 PDE4DIP CATSPERZ NCLN TSPO2 AFM VGLL1 OAZ3 GPRC5D NUDCD3 CXCR5 ADAMTS12 ZDHHC17 PTH2 KRT9 ANKRD55 GM2A THOC7 HNF4A DNAJB13 CAMK4 CD8B CDC42 KLK15 SLC45A2 ARSD DISP3 PRRG3 ELOA2 HRH2 FILIP1L CDKN2A TRIML1 HLA-DOB LZTS1

Column: 41419_2023_5788_MOESM3_ESM.txt--Unnamed_892
Caption: on five independent GBM expression datasets for all the human TFs [33] (Supplementary Table **S2**)  Supplementary Table S2
Genes (56): NAPSA ZNF280A OPN3 KCNE2 L1TD1 SDK2 OR4D1 INSRR IFNG G6PC2 GRM7 MYH8 DLG3 KDM2A GAS2L2 STAT6 H2BC12 CFAP74 HRH3 CLEC4M KRT73 PSG9 MYL10 PRSS22 THSD4 APOBEC3G ADPRHL1 MTCL3 SYT7 AP4E1 C1orf116 BAHCC1 ELOVL6 KRT9 KRT18 MTMR8 PLAUR MUC5AC STARD5 TMEM161A SCGN IFT22 COL27A1 BCL2L11 STRA6 AGTR2 CABP1 PIGN SYT12 PCLO SEMA4F DDI1 PEX5L ABCB5 PFDN2 SBF1

Column: 41419_2023_5788_MOESM3_ESM.txt--Unnamed_893
Caption: on five independent GBM expression datasets for all the human TFs [33] (Supplementary Table **S2**)  Supplementary Table S2
Genes (56): CTNNA1 TRIM61 ZFP64 PHLDB1 PRTN3 AKAP7 MVK MB PLEKHM2 ACTR6 CYP46A1 KRT17 STC2 FSHB PINK1 BTNL2 CD80 ACVRL1 MYBPC3 CSMD1 CCDC87 SPINT3 SLC35F6 TBC1D2 MYO19 ATP8A2 RXFP3 OR10H2 RAB27A PRRC2B GDF11 SRBD1 SSBP4 ABCG5 CDC25C ZNF839 INPP4A LMTK3 HHLA1 SCTR MCUB ACE2 PDPK1 CYP2D6 FGF3 BAZ2A CACNA1D KDM4B ZNF598 GFRA2 OSGIN2 RSPO4 NKD1 STAP2 SEMA4G DNAI2
